Paper: PMC10806268 (part 39 of 167)
Source: Rummagene, which extracts columns of genes from supplementary tables. Genes are given as human symbols even where the study used another organism, and not in the table's order.

Column: mmc5.xlsx-h_all_v2022_1_Hs_symbols-Unnamed_114
Genes (1623): AARSD1, ABCA12, ABCA3, ABCB1, ABCB11, ABCD2, ABHD12, ABI2, ABL1, ACADVL, ACD, ACE2, ACKR4, ACOD1, ACOT12, ACOX1, ACOX3, ACP6, ACSL4, ACTA2, ACTG1, ACTL6B, ACTN4, ACVR1, ACVR1B, ACVRL1, ADAMTS13, ADAMTS16, ADAMTS5, ADCY1, ADCY10, ADCY4, ADCY6, ADCY7, ADCYAP1, ADD1, ADGRE5, ADGRG1, ADH6, ADORA2A, ADRA1A, ADRA2A, ADRB2, ADTRP, AFG3L2, AGK, AGO4, AGTR2, AGXT, AIFM2, AK6, AKR1C3, AKT1, ALDH1A2, ALDOC, ALOX5, ALYREF, AMER1, ANAPC16, ANAPC7, ANGPT1, ANGPTL8, ANK3, ANKRD9, ANO6, ANXA1, AP1S2, AP3B1, AP3M2, APBB2, APC2, APIP, APOA1, APOA2, APOBEC3F, APOC3, APOE, APOL1, APPL2, AQP1, AQP2, AQP7, ARHGAP10, ARHGAP27, ARHGAP45, ARHGEF1, ARHGEF9, ARID5B, ARMC5, ARMCX1, ARSK, ARV1, ASAP1, ASAP2, ASB6, ASB9, ASPM, ATAD2, ATAD3C, ATF1, ATF2, ATF4, ATG10, ATG12, ATG2A, ATIC, ATM, ATP13A1, ATP1A1, ATP1A2, ATP2A1, ATP2B1, ATP2B2, ATP4B, ATP5F1A, ATP5F1D, ATP6AP1, ATP6V0B, ATP6V0D2, ATP6V0E2, ATP6V1D, ATXN1, AUNIP, AUTS2, AVP, AXIN2, AZIN2, B2M, B3GAT1, B3GNT5, B4GALT5, BACE1, BAG6, BAIAP2L1, BANF1, BAX, BBS2, BBS4, BCAS3, BCHE, BCL10, BCL11A, BCL2, BCL2L1, BCL3, BCL9L, BDNF, BECN1, BEND3, BICD1, BIN1, BIRC2, BIRC6, BLM, BMAL1, BMP15, BMP2, BMP4, BMPR2, BNIP1, BNIPL, BOLA2B, BORCS6, BRAF, BRCA2, BRCC3, BRD4, BSCL2, BTAF1, BTC, BTG2, BUB3, C3, C4BPA, CABP5, CACNA1E, CACNB3, CACNG5, CACYBP, CAD, CALM1, CALML6, CALR, CAMK2D, CAMP, CAMSAP3, CANT1, CAPZA2, CAPZA3, CAPZB, CASC3, CASP1, CASP2, CASR, CAT, CAV1, CAV3, CBFA2T2, CBLIF, CBR3, CCAR2, CCDC102B, CCDC39, CCDC42, CCL17, CCN2, CCNC, CCNT2, CCR2, CCR7, CCSAP, CD109, CD1C, CD1D, CD207, CD244, CD27, CD276, CD300A, CD300LD, CD3E, CD40, CD74, CD80, CD81, CDC16, CDC25A, CDC26, CDC37, CDCA5, CDK11A, CDK14, CDK5R1, CDT1, CEACAM1, CELSR2, CEP192, CEP72, CES3, CETN1, CFAP410, CFAP43, CFAP47, CFAP74, CFH, CFLAR, CGA, CHAMP1, CHCHD4, CHD3, CHD4, CHEK1, CHMP2B, CHMP4A, CHMP5, CHMP6, CHN2, CHODL, CHP1, CHRNA5, CHRNB1, CHRNB2, CHRNB3, CHRNB4, CHRNE, CHSY1, CHUK, CIDEB, CITED1, CLDN18, CLDN4, CLDN5, CLDN8, CLEC12B, CLEC4G, CLIP1, CLN3, CLN5, CLN6, CLN8, CLSTN3, CLTA, CLTB, CLTRN, CLU, CNGA3, CNGB3, CNKSR3, CNP, CNR1, CNTN1, CNTRL, COBL, COG7, COL11A1, COL21A1, COL22A1, COL24A1, COL3A1, COL4A2, COL6A5, COMMD1, COPB1, COPG1, COPS8, CORT, COTL1, CPEB2, CPEB3, CPM, CPNE1, CPNE3, CPNE5, CPO, CPS1, CPT2, CR1, CR2, CRACR2A, CRB1, CREB3L1, CREBBP, CRHBP, CRIPTO, CRK, CRTAM, CRTC1, CRX, CRYBA1, CSF2, CSF3, CSK, CSMD3, CSNK1D, CSNK1E, CSNK2A1, CSNK2A2, CSNK2B, CSRP1, CSRP3, CSTL1, CTF1, CTNNB1, CTRL, CTSB, CTSC, CTSD, CUL4B, CX3CR1, CXCL10, CXCL12, CXCL17, CXCL8, CXCL9, CYB561, CYB5R3, CYFIP1, CYP11B1, CYP24A1, CYP2C8, DAB1, DAB2, DAB2IP, DACT1, DACT3, DAGLA, DAND5, DAXX, DAZ2, DBF4, DBF4B, DBNL, DBX1, DCANP1, DCC, DCN, DCP1B, DCTN1, DCTN3, DCUN1D3, DDAH1, DDB2, DDX1, DDX10, DDX17, DDX25, DDX3X, DDX47, DEF8, DEFB132, DEPTOR, DGAT2L6, DGUOK, DHX36, DIPK2A, DLG1, DLG2, DLG4, DLGAP5, DLL1, DLL4, DNAAF1, DNAJB8, DNAJC24, DNASE1L2, DNMT1, DOCK2, DOCK4, DOCK5, DPM3, DPP4, DRAXIN, DRD2, DRD3, DRD5, DRP2, DTL, DUSP1, DUSP7, DVL1, DYNC1I2, DYNLT1, E2F1, E2F2, ECD, ECE1, ECE2, ECT2, EDF1, EDN2, EDN3, EDNRB, EFNA1, EGF, EGFR, EGLN2, EGR1, EHD4, EHF, EIF2AK4, EIF2B4, EIF2S3, EIF4A2, EIF4E, EIF6, ELAVL4, ELL3, ELN, ELP5, EME1, EML2, EML3, EMP2, EN1, ENG, ENO1, ENPP3, ENTPD4, EOMES, EP300, EPB41L2, EPB41L5, EPC1, EPGN, EPHA1, EPHA2, EPHA3, EPHA7, EPHA8, EPHB1, EPHB6, EPS8, ERBB2, ERCC3, ERCC6, ETV2, EXO1, EXOSC7, EXOSC9, EYA3, F10, F2, F2RL1, F2RL2, F8, FA2H, FABP4, FADS2, FAP, FAS, FASTKD2, FASTKD3, FBH1, FBP1, FBXO7, FBXO8, FCN1, FEM1C, FETUB, FGA, FGD6, FGF1, FGF13, FGF2, FGF20, FGF4, FGFR2, FGFR3, FGG, FHL1, FKBP15, FKBP8, FKTN, FLVCR1, FLVCR2, FMNL3, FN1, FNTA, FOSB, FOSL1, FOXA1, FOXB1, FOXC2, FOXF1, FOXO3, FOXP1, FOXP3, FOXQ1, FPGS, FPGT, FRZB, FTH1, FTMT, FUS, FUT3, FXR2, FYN, FZD1, FZD10, FZD5, FZR1, G6PC1, GAA, GAB1, GABBR1, GABPA, GABRG2, GABRR3, GAD2, GADD45G, GALNT7, GALP, GALR1, GALR3, GAPDH, GAPVD1, GAS2, GAS6, GBP1, GBP2, GBP3, GBP6, GC, GCGR, GCLC, GCLM, GDNF, GEMIN4, GEN1, GFER, GFUS, GGA2, GGTA1, GH1, GJA1, GJA4, GLCE, GLRA2, GM2A, GNAQ, GNAT1, GNB2, GNG12, GNG4, GNMT, GOLGA8Q, GOLGA8S, GOPC, GP2, GPAA1, GPC3, GPC6, GPER1, GPHB5, GPI, GPN1, GPR119, GPR15, GPR21, GPR35, GPR4, GPR45, GPRIN1, GPT, GRB2, GREB1L, GREM2, GRHL2, GRIA1, GRIA2, GRIA4, GRIN2A, GRIN2B, GRIP1, GRK4, GRK5, GRM2, GRN, GRWD1, GSK3B, GSTM2, GYS1, H1-4, H2AC19, H2AC4, H2AJ, H2BC10, H2BC11, H2BC12, H2BC12L, H2BC14, H2BC3, H2BC6, H2BC8, H3C2, H3C6, H4C1, H4C11, H4C15, H4C4, H4C8, HACD2, HADH, HAVCR2, HCAR1, HCLS1, HCN2, HDAC1, HDAC11, HECTD1, HECW1, HELZ2, HEPH, HES5, HGF, HHEX, HIF1A, HILPDA, HIPK2, HK1, HLA-B, HLA-C, HLA-DMB, HLA-DOA, HLA-DRB1, HLA-DRB4, HLF, HLTF, HMGA2, HMGB1, HMGB2, HMOX1, HNF1A, HNF1B, HNRNPA3, HNRNPU, HOMER2, HOOK3, HOPX, HOXA1, HOXA2, HOXA4, HOXB6, HPCA, HPS4, HPSE, HRAS, HRC, HRH3, HRURF, HS3ST4, HSD17B1, HSPB1, HSPB6, HSPG2, HTR2C, HTR3A, HTR3B, HTR3D, HYAL2, IDE, IDH3B, IFFO1, IFI27, IFI30, IFIH1, IFIT5, IFNA13, IFNA16, IFNB1, IFNE, IFNG, IFT122, IFT52, IGF1R, IGF2, IHH, IKBKE, IKBKG, IKZF3, IL12A, IL12B, IL1A, IL1B, IL20RB, IL21, IL4R, IL6, IL7R, ILF3, IMMP2L, IMPA1, IMPDH2, INAVA, ING2, ING5, INHA, INO80, INPP4B, INPP5D, INPP5F, INPP5K, IRAK2, IRF1, IRF2, IRS2, ISG15, ITGA10, ITGA8, ITGAL, ITGAM, ITPR1, ITPR2, JAK3, JAZF1, JUN, KASH5, KATNIP, KAZALD1, KBTBD7, KCNAB2, KCNC2, KCNE5, KCNH2, KCNK1, KCNMA1, KCNN2, KCNQ1, KCNS1, KCTD12, KDELR2, KDM3A, KDM4D, KDM6A, KDR, KIAA0319, KIF14, KIF16B, KIF17, KIF18A, KIF2B, KIF3A, KIF4B, KIRREL1, KL, KLF4, KLHDC10, KLHL15, KLK2, KLRB1, KLRG2, KMT2A, KNG1, KPTN, KRAS, KRT5, KRT8, KRT80, KRTAP10-5, KRTAP19-2, KSR2, KYNU, L1CAM, LAMA2, LAMA5, LAMB1, LAMC1, LAMC2, LAMTOR1, LAT, LAT2, LATS2, LBP, LCAT, LCMT1, LDAH, LEP, LGALS7B, LIAS, LIFR, LILRB4, LIMS1, LINGO1, LITAF, LMO2, LOC102724971, LORICRIN, LPAR1, LRP3, LRP6, LRPAP1, LRRC8A, LRRTM1, LSM1, LTB, LTBP3, LTC4S, LTF, LY9, LYPD3, LZTFL1, MACF1, MACROH2A1, MAD2L1BP, MAGED2, MAGOH, MAGOHB, MALT1, MAP1B, MAP2K2, MAP2K6, MAP3K5, MAP4K2, MAPK1, MAPK15, MAPK3, MAPK8, MAPK8IP1, MAPK8IP2, MAPKBP1, MAPT, MARCKS, MAT1A, MATN3, MBOAT7, MBP, MBTPS1, MC5R, MDK, MECP2, MED1, MED15, MED9, MESP1, METRNL, METTL22, METTL3, MGLL, MGMT, MGP, MIA3, MICB, MICU2, MID1IP1, MIF4GD, MIMS2, MINK1, MKKS, MLLT3, MLYCD, MMP14, MMP16, MMP3, MMP9, MOAP1, MOB4, MOGAT2, MPC2, MPHOSPH10, MRPL34, MRPL54, MRPS15, MSH2, MSH4, MSRB3, MSTN, MSX1, MSX2, MT-CO1, MT-ND2, MT-ND5, MTAP, MTARC1, MTF2, MTHFR, MTMR2, MTNR1B, MTOR, MTPN, MTSS1, MTSS2, MUC22, MYD88, MYH7, MYL1, MYO15A, MYO16, MYO18A, MYO1D, MYO9A, MYOC, NACA2, NANOS3, NCAPH, NCBP3, NCF1, NCOR1, NCOR2, NCSTN, NDE1, NDNF, NDST2, NDUFA6, NDUFAF6, NDUFB11, NDUFB2, NDUFS1, NDUFS2, NDUFS8, NDUFV2, NEDD9, NELL2, NETO1, NEUROD2, NF2, NFE2, NFKB1, NFKBIA, NFKBIB, NFKBIZ, NHERF1, NHERF2, NIBAN1, NIPA1, NIT2, NKAIN3, NKX2-3, NKX2-5, NKX3-1, NLGN1, NLRP3, NLRP5, NLRP6, NME2, NMUR2, NOCT, NODAL, NOG, NOL3, NOS1, NOS1AP, NOS3, NOSTRIN, NOTCH1, NOTCH2, NOTCH4, NOX4, NPHP3, NPNT, NPR1, NPR2, NPTX1, NPY2R, NPY5R, NR0B2, NR3C1, NR3C2, NRCAM, NRIP1, NRP1, NSMCE2, NSUN2, NT5DC4, NTHL1, NTRK1, NTRK3, NUDT10, NUDT12, NUP153, NUP62, NUP88, NUPR1, NYAP2, OCEL1, OCRL, OMA1, OMD, ONECUT1, OPN1MW2, OPN4, OR10G8, OR10S1, OR1J1, OR3A3, OR4D11, OR51E2, OR52J3, OR5A1, OR5AR1, OR6T1, OR8I2, OR9A4, OR9I1, ORC1, ORC5, OSBPL10, OSTM1, OTUB1, OXSR1, OXTR, P2RX4, P2RX7, P3R3URF, P4HTM, PACSIN1, PADI2, PAK1, PAK2, PAPSS2, PARP1, PARP9, PAXIP1, PCDHA13, PCK1, PCNA, PCSK5, PDE2A, PDE5A, PDK4, PDLIM7, PDP1, PDZD11, PDZK1, PECAM1, PELI1, PEX5, PFKFB1, PFN1, PFN3, PGLYRP3, PGM2, PGP, PHB1, PHEX, PHF10, PHF6, PHKG1, PHLDB2, PI4KB, PIGS, PIK3CA, PIK3CG, PIK3R1, PIK3R2, PIK3R3, PIM2, PIN1, PIP4K2B, PIP4P1, PIP5K1C, PITPNM1, PJVK, PKD1, PKMYT1, PKN1, PLA2G1B, PLA2G4A, PLA2G4F, PLA2G6, PLAAT3, PLAAT4, PLCE1, PLCG2, PLEKHA1, PLEKHA4, PLEKHG2, PLEKHG5, PLEKHH2, PLEKHM2, PLIN1, PLSCR4, PLXNA4, PLXND1, PMEL, PML, POFUT1, POFUT2, POLB, POLDIP3, POLQ, POLR2F, POM121C, POMT2, PON1, POU4F2, PPARG, PPEF2, PPID, PPM1B, PPM1E, PPP1R15B, PPP1R1B, PPP1R26, PPP1R3B, PPP1R9B, PPP2CA, PPP2CB, PPP2R5E, PPP3CB, PPP3R1, PPP3R2, PRAG1, PRCP, PRDM9, PRICKLE1, PRKAA2, PRKAB1, PRKACA, PRKAR2B, PRKCA, PRKCD, PRKCZ, PRKD1, PRKDC, PRKG1, PRKG2, PRKN, PRKRIP1, PRMT8, PRNP, PROS1, PROX1, PRR19, PRUNE1, PRX, PSEN1, PSENEN, PSMA2, PSMA8, PSMB10, PSMB3, PSMB7, PSMC6, PSMD14, PSMD3, PSMD4, PSMD8, PSME2, PSME3, PSMF1, PSMG2, PTAFR, PTEN, PTGDS, PTGER4, PTGR2, PTH1R, PTK2B, PTPN1, PTPN2, PTPN3, PTPN6, PTPRD, PTPRF, PTPRK, PTPRN2, PTPRS, PTPRT, PYGB, QRSL1, QSOX2, RAB10, RAB11FIP1, RAB3GAP1, RAB5A, RAB7B, RAB8B, RABGAP1, RABIF, RAD23A, RAD23B, RAD51C, RAD9A, RAF1, RALBP1, RAN, RANBP17, RANBP3L, RAP1A, RAPGEF1, RASA1, RASGRF1, RASL11B, RASSF5, RBM8A, RBPJ, RCC2, RDH10, RDH8, RECQL, REM1, REXO2, RFC4, RFTN1, RFX6, RGS14, RHD, RHEB, RHOJ, RIGI, RIN2, RIPK1, RNASE6, RNF112, RNF115, RNF139, RNLS, ROCK1, ROCK2, ROM1, ROR2, RORC, RPA1, RPA2, RPL13A, RPL19, RPL26, RPL27A, RPL32, RPL39, RPL41, RPLP2, RPP25, RPS11, RPS3, RPS4Y2, RPS5, RPS6KA2, RPS6KA6, RPS7, RSAD2, RSPH4A, RTN4R, RTTN, RUNX2, RUNX3, RUVBL2, RXFP2, RYR1, S100A9, SALL4, SAMD8, SAMHD1, SAP130, SAR1B, SCAI, SCD, SCIMP, SCN10A, SCN11A, SCN1A, SCN3B, SCN4A, SCP2, SCP2D1, SCRIB, SDC4, SDHB, SEC14L2, SEC24A, SEH1L, SELENOS, SEMA3D, SEMA3F, SEMA3G, SEMA5A, SEMA5B, SERGEF, SERPINB5, SERPINE1, SERPINF2, SESN2, SETD5, SGF29, SH2D2A, SH3BP1, SH3D19, SH3GL1, SHANK1, SHH, SHOX2, SHPK, SHTN1, SIDT1, SIMC1, SIN3A, SIRT1, SIRT2, SIRT5, SIRT6, SKA2, SLAMF6, SLC12A2, SLC16A7, SLC17A5, SLC17A6, SLC17A8, SLC17A9, SLC20A2, SLC22A12, SLC22A4, SLC24A2, SLC25A10, SLC25A44, SLC25A46, SLC25A6, SLC26A2, SLC26A6, SLC2A11, SLC2A14, SLC2A2, SLC2A3, SLC30A1, SLC34A1, SLC34A3, SLC35D3, SLC38A3, SLC39A10, SLC39A3, SLC3A1, SLC40A1, SLC41A1, SLC44A3, SLC4A8, SLC6A11, SLC6A13, SLC6A2, SLC6A20, SLC6A3, SLC8A2, SLC9D1, SLITRK6, SMAD1, SMAD3, SMAD4, SMAD6, SMARCC1, SMARCD3, SMARCE1, SMC1A, SMC6, SMCR8, SMO, SMPD3, SNAI2, SNAP23, SNAP25, SNAP29, SNCA, SNRPB2, SNRPD1, SNRPD2, SNRPF, SNTA1, SNTG1, SNU13, SNW1, SNX5, SNX9, SOBP, SOCS4, SOCS5, SOD1, SORL1, SORT1, SOX9, SPACA5B, SPC25, SPI1, SPICE1, SPINT1, SPTBN1, SPTBN2, SRARP, SRC, SRD5A1, SRF, SRMS, SSC5D, SSH1, SST, SSX2IP, ST3GAL3, STAR, STARD4, STAT3, STAT5B, STAU1, STEAP3, STX12, STX2, STX5, STXBP2, STXBP5, SUFU, SULF1, SUMO4, SUPT20H, SV2B, SV2C, TAF10, TAF7L, TANK, TAOK3, TBC1D10C, TBC1D20, TBC1D25, TBC1D5, TBC1D9B, TBX1, TBX21, TBX3, TCF12, TCF7L2, TDP2, TECPR1, TENM4, TENT5A, TEX101, TEX14, TEX15, TGFB1, TGFBI, TGS1, THBD, THBS1, THBS4, THNSL2, THOC5, THY1, TIAM2, TIMM10, TJP1, TLCD1, TLE4, TLR3, TLR9, TMED1, TMED10, TMEM115, TMEM135, TMOD4, TMSB4X, TNF, TNFAIP3, TNKS, TNNT2, TNRC6A, TOLLIP, TOMM7, TOPBP1, TOR1A, TP53, TP53INP1, TP63, TPM1, TPRA1, TPST2, TRAF3, TRAPPC12, TRAPPC4, TRAPPC6A, TRIB3, TRIM15, TRIM25, TRIM31, TRIM32, TRIM54, TRIM8, TRMT2B, TRMU, TRPC5, TRPM4, TRPM6, TRPV1, TSC1, TSHR, TSHZ3, TTL, TTLL4, TTYH3, TUBA3E, TUBA4A, TUFM, TUFT1, TWF1, TXK, TYW5, UBA5, UBA52, UBE2I, UBE2J1, UBQLN1, UCHL1, UCHL5, UCN3, UFL1, UGT2B15, ULK2, UNC13C, UNC13D, UPF3A, UQCRC1, UQCRFS1, UQCRQ, USH1G, USP10, USP17L4, USP22, USP25, USP42, USP44, USP46, USP6, USP9X, UVRAG, VAC14, VAMP3, VAPA, VAV1, VAV3, VAX1, VCAN, VCP, VEGFA, VILL, VPS28, VPS33B, VPS35, VPS35L, VPS37A, VPS52, VSTM4, VTI1A, VWF, WAPL, WASHC2C, WASHC5, WDR35, WDR41, WDR5, WDR5B, WFDC12, WFDC5, WFIKKN1, WNK4, WNT1, WNT10B, WNT3, WNT3A, WNT4, WNT5A, WNT5B, WNT9B, XCL2, XPO1, XRCC6, XRN1, YBEY, YEATS2, YEATS4, YIPF6, YTHDC1, YTHDF2, YTHDF3, YWHAG, YWHAZ, ZBTB46, ZBTB7B, ZC3H12A, ZCCHC7, ZDHHC5, ZFAND1, ZFP36L2, ZHX1, ZMIZ1, ZMYND10, ZNF207, ZNF274, ZNF277, ZNF280A, ZNF358, ZNF641

Column: mmc5.xlsx-h_all_v2022_1_Hs_symbols-Unnamed_115
Genes (1602): A2ML1, AANAT, ABAT, ABCA1, ABCA13, ABCA2, ABCD1, ABHD10, ABHD17A, ABHD17C, ABITRAM, ABL1, ABR, ACADS, ACAP2, ACE, ACIN1, ACKR3, ACKR4, ACOXL, ACP5, ACP6, ACSM1, ACSM2B, ACSS1, ACTB, ACTN1, ACTN3, ACTN4, ACVR1, ACVR2B, ACVRL1, ADAM17, ADAM9, ADAMTSL2, ADAMTSL4, ADCY5, ADD2, ADH7, ADHFE1, ADM, ADNP, ADORA1, ADORA2B, ADORA3, ADRA2A, ADRB2, AEBP1, AEBP2, AGAP2, AGBL2, AGBL4, AGER, AGT, AGTPBP1, AHCTF1, AHSG, AIP, AK8, AKIRIN2, AKR1B1, AKT1, ALDH1A2, ALKAL2, ALKBH4, ALOX15, AMBRA1, AMIGO3, ANAPC11, ANAPC16, ANAPC2, ANGPT4, ANK3, ANKFY1, ANKRD13D, ANKRD6, ANO3, ANO7, ANO9, ANOS1, ANPEP, ANXA1, APC, APIP, APOA2, APOE, APOL2, APOM, AQP11, ARAF, ARFIP2, ARFRP1, ARHGAP1, ARHGAP24, ARHGAP27, ARHGEF16, ARHGEF18, ARL2BP, ARMCX3, ARPIN, ARR3, ARRB1, ARRB2, ARVCF, ARX, AS3MT, ASB11, ASCC3, ASCL1, ASIC3, ASPM, ASRGL1, ATAD1, ATAD5, ATF2, ATF3, ATF7, ATG13, ATG5, ATP10A, ATP1A2, ATP1A3, ATP1A4, ATP2B3, ATP2B4, ATP2C1, ATP5F1E, ATP6V0A1, ATP6V1B1, ATP6V1C2, ATP6V1G1, ATP7A, ATR, ATRX, AVEN, AVPR1A, AVPR1B, AXIN1, B4GALNT2, BAD, BAG6, BAIAP2, BARX1, BAX, BBS1, BBS4, BCAM, BCHE, BCL2, BEST4, BLID, BMI1, BMP4, BMP5, BMP7, BOD1L2, BOLL, BORA, BRAF, BRCA1, BRCC3, BRD7, BRME1, BRMS1L, BRWD3, BTBD1, BTG3, C1QBP, C1orf35, C3, C4A, C4BPB, C5AR2, CA12, CABIN1, CACNA1C, CACNA1F, CACNA1I, CACNB2, CACNB4, CACNG1, CACNG4, CACUL1, CADM4, CALHM5, CALM2, CALR, CAMK4, CAPZB, CARD16, CASC3, CASP9, CASTOR2, CATSPER3, CAV1, CAV2, CAV3, CBFB, CBL, CBLB, CBX5, CBX7, CBX8, CCDC125, CCDC22, CCDC78, CCL1, CCL18, CCL2, CCL3L3, CCL5, CCN2, CCNA1, CCNB1, CCND1, CCND2, CCNT1, CD160, CD1E, CD34, CD4, CD40LG, CD63, CD80, CD81, CD84, CD86, CDC23, CDC42BPA, CDC42EP5, CDC50A, CDCA2, CDH1, CDK1, CDK20, CDK5RAP2, CDK7, CDT1, CELA1, CELSR3, CENPM, CEP126, CEP131, CEP57L1, CES2, CETN2, CGAS, CHAF1B, CHD3, CHD4, CHERP, CHKB, CHL1, CHMP3, CHMP4A, CHRM2, CHRNA7, CHRNA9, CHRNB3, CHRNB4, CHST1, CHST6, CHTOP, CIDEA, CIMAP1A, CISH, CIT, CLCF1, CLDN19, CLDN3, CLDN6, CLEC11A, CLEC18A, CLEC4G, CLIC3, CLNS1A, CLOCK, CLTB, CLTC, CLTRN, CMA1, CNDP2, CNGA4, CNN2, CNOT1, CNR2, CNTN1, COBL, COL11A1, COL12A1, COL4A3, COL5A1, COPB2, CORO1B, COX4I2, COX6A1, COX6B1, COX7A2L, CPHXL2, CPLANE2, CPNE2, CPT1A, CR1, CR2, CRACR2A, CRADD, CRB1, CRB3, CRCP, CREB3L1, CREBBP, CRIPTO3, CRKL, CRY2, CRYAA, CRYBG3, CSF3, CSF3R, CSMD3, CSN1S1, CSNK1A1, CSNK1D, CSNK2B, CTH, CTNNB1, CTPS1, CTSB, CTSH, CUL7, CXCL17, CXCR3, CYBA, CYBB, CYCS, CYP11B2, CYP26A1, CYP26B1, CYP2B6, CYP2C9, CYP3A4, CYP4A22, D2HGDH, DAAM2, DAB2, DAB2IP, DAG1, DBF4, DBNL, DCAF12, DCLRE1B, DCP2, DCSTAMP, DCUN1D3, DDR2, DDX11, DDX19B, DDX21, DDX25, DDX3X, DDX46, DEFB104B, DEGS1, DENND1A, DENND2B, DENND4B, DERL1, DESI1, DGAT1, DHRSX, DHX38, DIRAS1, DIRAS2, DIS3, DISC1, DKK1, DLG2, DLG4, DLG5, DLL1, DLX3, DMAC2L, DMRTA2, DMTN, DNAAF6, DNAH10, DNAJC6, DNAJC7, DNM2, DPM2, DRC2, DRC4, DRD3, DRD4, DSCAM, DUS2, DUSP19, DUSP28, DUSP3, DYNC1LI1, DYNC1LI2, DYRK1B, DZIP1, ECE1, ECPAS, EDA2R, EDN1, EDN3, EDNRB, EEF1B2, EFNA2, EFNB2, EGFR, EGLN2, EGR2, EHD3, EHMT2, EIF1, EIF2AK3, EIF2B3, EIF2S3, EIF3E, EIF4G2, ELK1, ELN, ELOVL5, EME2, EMILIN1, ENG, ENO1, ENPEP, ENPP1, ENPP3, ENTPD7, EOMES, EP300, EPC1, EPHA2, EPHA4, EPHA7, EPHA8, EPHB1, EPOR, EPS15, EPS8, EPS8L1, ERBB2, ERBB4, ERCC3, ERCC4, EREG, ERG, ERLEC1, ERLIN2, ERO1A, ESPL1, ETNPPL, EVA1C, EVX1, EXOC4, EXOC5, EXOSC10, EXOSC3, F11, F2RL1, F2RL2, FADD, FAF1, FAM9A, FANCA, FAP, FASLG, FASN, FBLN1, FBXL16, FBXO21, FBXO43, FBXO7, FBXW8, FCGR2B, FCHO1, FCHO2, FDX1, FEN1, FER, FFAR1, FFAR4, FGB, FGF1, FGF12, FGF13, FGF2, FGF21, FGF22, FGF3, FGF5, FGFBP2, FGFR3, FGG, FHL1, FITM2, FKBP1A, FKBP6, FLI1, FLRT3, FLVCR1, FMN2, FN1, FNBP1L, FOSL1, FOXA1, FOXA2, FOXC1, FOXO1, FTSJ1, FUT1, FUT4, FXYD2, FYN, FZD1, FZD2, FZD6, FZD7, FZR1, G6PC1, G6PD, GABARAPL1, GABARAPL2, GABRG3, GAL, GAL3ST3, GALNT1, GAPDH, GAPT, GATA4, GATA5, GATA6, GBA1, GBP3, GBP7, GCAT, GCSAM, GDF1, GDI1, GDPD3, GEN1, GFER, GFI1, GGT5, GGT7, GH1, GH2, GHSR, GINS4, GLIPR1, GLIPR1L2, GLP1R, GLRA1, GLRB, GLYATL2, GMFB, GNAS, GNB3, GNG7, GNPTG, GNRH1, GNS, GOLGA8J, GOLGA8O, GOT2, GP2, GPC2, GPC5, GPCPD1, GPER1, GPR108, GPR176, GPR31, GPR6, GPR83, GPRC5A, GPS1, GRIA1, GRID1, GRIK2, GRIN1, GRIN2B, GRIN2C, GRK4, GRM5, GRPR, GRSF1, GSS, GSTO1, GTF2A1L, GTF2I, GUCY1A2, GYS2, H1-5, H2AC12, H2AJ, H2BC10, H2BC12, H2BC7, H2BC8, H3C14, H3C3, H3C4, H3C8, H4C1, H4C12, H4C15, H4C2, H4C6, H4C9, HABP4, HAGH, HAL, HBEGF, HCFC1, HDAC10, HDAC2, HDAC3, HDAC4, HDAC8, HDGF, HDGFL3, HELLS, HES6, HEYL, HFE, HFM1, HGS, HLA-A, HLA-DOA, HLA-DOB, HLA-DPB1, HLA-DQA2, HLA-DRB3, HLA-DRB5, HMGA2, HMGB2, HMGCR, HMGN1, HMGN3, HMOX1, HNF4A, HNRNPU, HOOK1, HOXA13, HOXA2, HOXA5, HOXB7, HOXB8, HOXD11, HPGDS, HPN, HRAS, HRC, HSD11B2, HSD17B3, HSP90B1, HSPA8, HTR1B, HTR1F, HTT, HYAL3, IARS2, IBTK, IDH3G, IDO1, IFFO2, IFI44L, IFI6, IFIT2, IFNA14, IFNAR1, IFNG, IFNGR2, IFT27, IFT80, IFT81, IGF1R, IGF2R, IGFBP3, IKBIP, IKBKE, IL10, IL11, IL12A, IL12B, IL13, IL15, IL17F, IL17RC, IL17REL, IL1B, IL2, IL33R, IL5, IL6, IMPA2, INF2, INHA, INHBA, INHBB, INO80, INPP5K, INSR, IP6K3, IRAK3, IRS2, ISG20, ITGA3, ITGA5, ITGA7, ITGA8, ITGB1BP1, ITGB2, ITIH3, ITPR1, ITPR3, IWS1, JADE2, JAG1, JAK2, JDP2, JMY, JUN, JUNB, JUP, KANK3, KASH5, KCNE1, KCNE2, KCNE4, KCNE5, KCNIP3, KCNIP4, KCNJ2, KCNK18, KCNK2, KCNK5, KCNMB1, KCNN3, KCNS2, KCNU1, KCTD3, KDELR3, KDF1, KDM4A, KDM5D, KEAP1, KIAA1549, KIF19, KIF20A, KIF2B, KIT, KITLG, KLB, KLF12, KLF6, KLHL20, KLHL42, KLHL6, KLK5, KLKB1, KLRC1, KLRD1, KMT2C, KNG1, KNTC1, KPNA1, KRAS, KRT1, KRT10, KRT14, KRT9, KRTAP10-8, KRTAP19-4, KRTCAP2, LAG3, LAMB2, LAMP3, LAT, LATS1, LATS2, LCE1A, LCK, LCMT1, LCOR, LDB1, LELP1, LEP, LEPROT, LETM2, LGALS9C, LGMN, LHX1, LIG4, LILRA2, LILRB1, LIMK1, LMAN1, LMAN1L, LMAN2, LRCH1, LRG1, LRP4, LRP5, LRRK2, LTBP2, LTF, LUZP1, LYG1, LYL1, LYN, LYPLA2, LYST, MACF1, MACROH2A2, MAFB, MAGEA3, MAGI2, MAL2, MAN1B1, MAN2B2, MAP2K3, MAP2K7, MAP3K13, MAP3K7, MAPK1, MAPK14, MAPK3, MAPK8, MAPRE1, MARK2, MASTL, MATR3, MAVS, MAX, MBLAC1, MCM3AP, MCM8, MCOLN2, MED1, MED25, MEF2C, MEN1, METTL14, MFAP2, MGAT5, MICALL2, MID1IP1, MID2, MINDY4, MKRN1, MLH1, MLIP, MLLT1, MLXIPL, MMP19, MMP2, MMP28, MMP3, MMP9, MN1, MNT, MOB3A, MORC2, MPC2, MRAP, MRPL12, MRPL24, MRPL33, MRPS11, MSH2, MSX1, MSX2, MT-ND3, MT-ND6, MT1G, MTHFD1, MTMR7, MTPN, MTRR, MUC1, MUC16, MUC3A, MVB12B, MVD, MVK, MYBL1, MYC, MYCBP2, MYH8, MYH9, MYL2, MYLK3, MYO9B, MYOM2, NAB1, NAIP, NAP1L1, NCAM2, NCBP2, NCOA1, NCR3, NDP, NDUFA13, NDUFA7, NDUFB4, NDUFB6, NDUFC1, NDUFS2, NDUFS3, NEFL, NEK7, NELL1, NEUROD4, NEUROG1, NF1, NFE2L2, NFKBIA, NFRKB, NFU1, NGDN, NHERF1, NIN, NIPA1, NIPBL, NKX2-5, NKX6-1, NLGN2, NLN, NLRP3, NLRP7, NMI, NMNAT2, NMUR2, NNMT, NODAL, NOL6, NOP10, NOP2, NOS3, NOTCH1, NPHP3, NPHS1, NPM1, NPNT, NPRL3, NPTX2, NPY, NQO1, NR2F6, NR4A1, NR4A3, NRAS, NRCAM, NSD2, NSDHL, NSMCE2, NSUN2, NSUN5, NT5M, NTF4, NTHL1, NTN4, NTRK2, NTSR1, NUDT1, NUDT18, NUDT8, NUF2, NUP107, NUPR1, NUS1, NVL, OCSTAMP, ODF4, OGN, OPRL1, OR10G9, OR11H6, OR13C9, OR1Q1, OR2D3, OR4D6, OR4K14, OR51L1, OR6T1, OR8B12, OR9Q1, ORC2, ORC5, ORMDL3, OSBP, OSBPL11, OSR1, OVOL2, P2RX1, P2RX4, P2RX7, PAFAH1B1, PAK1, PALM, PANK2, PARD3, PARK7, PARP1, PARVB, PAX2, PCDHA12, PCDHGB1, PCK2, PCLO, PCSK9, PDCD1, PDCD5, PDE12, PDE1A, PDE1B, PDE2A, PDE3A, PDE4A, PDGFD, PDGFRB, PDHA1, PDPK1, PDX1, PDXP, PENK, PER1, PER2, PEX19, PFN2, PGAP4, PGK2, PGP, PGR, PHB2, PHKA1, PHKG2, PHLPP2, PHYKPL, PI4KB, PICK1, PID1, PIGA, PIK3C2B, PIK3R2, PIK3R6, PIM3, PIN1, PINK1, PIP4K2C, PITHD1, PJVK, PKD1, PKDCC, PKHD1, PLA2G10, PLA2G2D, PLA2G4E, PLA2G4F, PLA2G6, PLCB2, PLCE1, PLCG2, PLEC, PLK1, PLPPR4, PLXNA1, PML, PNLDC1, PNP, PNPLA3, PODXL, POFUT4, POGZ, POLE3, POLK, POLL, POLR2D, PON3, POR, PPARA, PPARGC1A, PPEF1, PPFIA1, PPID, PPL, PPP1R10, PPP1R15A, PPP2CA, PPP2CB, PPP2R5B, PPP3CA, PPP3R2, PPP4R1, PRAM1, PRDX1, PRELID1, PRF1, PRKAA1, PRKAB2, PRKACA, PRKACG, PRKAR1A, PRKAR1B, PRKCA, PRKCB, PRKCE, PRKCZ, PRKD2, PROM2, PRPF19, PRPF38B, PRPS2, PSD, PSD4, PSEN1, PSEN2, PSG9, PSMA8, PSMB11, PSMB3, PSMD1, PSMD12, PSMD13, PSMD4, PSMD9, PSMF1, PTBP2, PTCH1, PTCH2, PTGES, PTGES3, PTGIS, PTH, PTK2, PTN, PTP4A3, PTPN2, PTPN22, PTPN4, PTPN6, PTPN7, PTPRJ, PTPRN, PTPRZ1, PTS, PUF60, PUS1, PXN, PYCARD, PYDC1, PYM1, RAB12, RAB15, RAB3C, RAB44, RAB6A, RAB8B, RAB9A, RABL2B, RABL3, RAC1, RACGAP1, RAD17, RAET1E, RAF1, RALBP1, RANBP2, RAP1B, RAP1GDS1, RAP2A, RAPGEF1, RASGRF2, RASSF2, RASSF5, RBBP6, RBM24, RBMXL3, RBP4, RC3H1, RCHY1, RDX, RELN, REST, REV3L, RFC5, RFFL, RFLNA, RFLNB, RFPL1, RGCC, RGMA, RGS18, RGS9, RHO, RHOA, RHOC, RHOF, RHOQ, RIGI, RIMS1, RIOK2, RIPK1, RNASEH2B, RNASEL, RNF151, RNF207, RNF212, RNF31, RNF43, RNPS1, ROCK1, ROCK2, ROR1, ROR2, RORB, RPA2, RPE65, RPL11, RPL13, RPL17, RPL21, RPL22, RPL22L1, RPL26, RPS12, RPS28, RPS29, RPS3, RPS3A, RPS6KA1, RPS8, RSPO1, RSPO2, RTN4, RTN4R, RTP2, RUBCNL, RUVBL1, RWDD3, RYR1, S100A10, S1PR5, SAMM50, SASH3, SBDS, SCAI, SCN4A, SCN4B, SCN7A, SCRIB, SCT, SDHAF2, SDHC, SEBOX, SEC13, SEC24A, SEC31B, SELENON, SEMA4A, SEMA4C, SEMA5A, SERPINA12, SERPINA3, SERPINB6, SESN2, SF1, SFN, SFRP1, SGCZ, SGO1, SGPP2, SH3RF2, SH3TC2, SHANK2, SHANK3, SHTN1, SIN3A, SIRPA, SIRT1, SIRT6, SKA2, SKIL, SLA2, SLC10A6, SLC11A1, SLC12A5, SLC16A2, SLC17A8, SLC1A1, SLC22A5, SLC24A4, SLC25A40, SLC26A5, SLC26A6, SLC2A13, SLC2A5, SLC30A1, SLC30A5, SLC34A3, SLC36A4, SLC38A11, SLC39A10, SLC39A2, SLC39A6, SLC3A1, SLC40A1, SLC41A3, SLC47A2, SLC48A1, SLC4A10, SLC4A11, SLC52A1, SLC6A12, SLC6A3, SLC6A4, SLC7A1, SLC7A11, SLC7A7, SLC8A1, SLC9A1, SLIRP, SLIT2, SLITRK1, SLPI, SLX4, SMAD2, SMAD3, SMAD7, SMARCA4, SMARCA5, SMARCAL1, SMARCD1, SMCR8, SMO, SMPD1, SMPDL3B, SNAI2, SNAP29, SNAPIN, SNCA, SNRNP200, SNRPD3, SNRPG, SNX9, SOCS2, SOCS3, SOCS5, SOD1, SOD2, SOX11, SOX4, SOX9, SP1, SP100, SP3, SP7, SPARC, SPCS1, SPINK14, SPIRE1, SPOUT1, SPP1, SPPL2B, SPRED1, SPRED2, SPRED3, SPRTN, SPTBN1, SPTBN2, SPTBN5, SPTSSA, SPX, SRC, SRCIN1, SRD5A2, SRI, SRPX, SRR, SRSF3, ST3GAL1, ST3GAL3, ST6GALNAC4, ST6GALNAC6, STARD3, STAT5B, STATH, STC2, STK11, STK4, STN1, STOX1, STRIP2, STRN, STX1A, STX4, STX8, STXBP4, STXBP6, SUDS3, SULF1, SULT1E1, SULT2A1, SUMO1, SUSD4, SV2A, SYK, SYMPK, SYNE1, SYT11, TAAR5, TARBP2, TBC1D10C, TBC1D26, TBC1D2B, TBC1D5, TBC1D7, TBC1D8, TBCK, TCF15, TCF21, TCF7L2, TCN2, TDRD7, TEKT5, TENM4, TERB1, TES, TET1, TET3, TFAP2A, TFAP2B, TFAP2C, TFCP2L1, TFIP11, TG, TGFB1, TGFB1I1, TGFBRAP1, THBS1, THBS4, THEM4, THOC5, TIGIT, TIMM9, TIRAP, TKFC, TLN1, TLR4, TLR9, TM9SF4, TMED1, TMED2, TMED7, TMEM100, TMEM120B, TMEM131L, TMEM38B, TMOD3, TNF, TNFRSF1A, TNFSF14, TNIP2, TNRC6A, TOMM70, TP53BP1, TP53I3, TP63, TPBG, TPM1, TPPP, TPPP3, TPST1, TRAF1, TRAF2, TRAF5, TRAFD1, TRAM1L1, TRAPPC1, TRDMT1, TREM2, TRERF1, TREX1, TRIB2, TRIM33, TRIM35, TRIM58, TRIM59, TRIM64, TRIM69, TRIM9, TRMT1L, TRPC1, TRPM4, TRPV5, TSPO, TSSK4, TTC12, TTLL3, TTN, TUBA3C, TUBA8, TULP1, TWIST1, TXLNG, TXNDC17, TXNL1, TXNRD1, TYMP, TYMS, TYRO3, TYROBP, UBA5, UBA52, UBB, UBE2A, UBE2E1, UBE2F, UBE2L6, UBE2V1, UBE3A, UBQLNL, UBXN2B, UCN, UFM1, UGT2B17, UHMK1, ULK1, UNC13A, UNC5D, UNG, UPK1A, UQCRB, UQCRFS1, USP12, USP16, USP17L3, USP18, USP2, USP27X, USP46, USP8, VAMP2, VAMP8, VCP, VCPIP1, VDAC1, VEGFC, VIPAS39, VPS11, VPS18, VPS35, VPS35L, VPS37C, VPS37D, VPS4A, VPS4B, VPS53, VRK2, WASHC4, WDPCP, WDR11, WDR19, WDR24, WDR90, WLS, WNK3, WNT11, WNT2B, WNT3A, WNT4, WNT5A, WNT7A, XCL1, XPO1, XRCC2, XRCC4, XRCC5, YEATS4, YIF1A, YTHDF3, YWHAH, ZBTB1, ZC3H12C, ZDHHC14, ZDHHC3, ZDHHC5, ZDHHC8, ZFP36L1, ZNF273, ZNF358, ZNF555, ZNF580, ZRANB3, ZSWIM8, ZWILCH
